Paper: PMC6237424
Source: Rummagene, which extracts columns of genes from supplementary tables. Genes are given as human symbols even where the study used another organism, and not in the table's order.

Column: ppat.1007251.s005.docx-0-Primer_name
Caption: complement-related genes, occurred at 7 days post-infection (Fig 3A, primers used are shown in **S1 Table**)  List of primers for real-time quantitative PCR amplifications.(DOCX)  Click here for additional data file
Genes (15): CASP8, C1S, C1QBP, CSF1R, CXCL9, IL6, CLEC4E, IL10, IL22, C1QL2, IL11, CD22, CSF3R, CCL25, LOC102723407
